Paper: PMC5896562 (part 10 of 67)
Gene lists read by software from the paper's tables and supplementary files (Rummagene). Names were converted to human gene symbols, whatever the organism studied; row order is not kept.

Column: NIHMS882515-supplement-Supp_Table_4.xlsx-GSEA_Genesets_Analyzed-MRPS28
Caption: to annotate differentially enriched biological pathways (Fig. 2b, c, Extended Data Fig. 4, and **Supplementary Table 4a–f**)
Genes (2120): AARS1, AASS, ABCA2, ABCA3, ABCA8, ABCC1, ABCC5, ABCD3, ABCD4, ABCF3, ABHD14A, ABTB2, ACAA2, ACACA, ACADVL, ACAP2, ACBD4, ACER3, ACKR3, ACP1, ACP2, ACSL1, ACSL3, ACSS3, ACTB, ACTG1, ACTG2, ACTL6A, ACTN1, ACTN4, ACVR1, ACVR2A, ACVR2B, ADA, ADAM10, ADAM19, ADAMTS7, ADAT1, ADCY3, ADCY6, ADCY8, ADCY9, ADD2, ADGRA3, ADGRG6, ADGRL3, ADK, ADM, ADO, ADORA2B, ADRB2, AFAP1L2, AGAP3, AGO2, AHCY, AHR, AK2, AK3, AKAP12, AKAP13, AKAP5, AKAP9, AKR1A1, AKT1, AKT1S1, AKT2, AKT3, AKTIP, ALAD, ALCAM, ALDH18A1, ALDH1B1, ALDH3B1, ALDH6A1, ALDOC, ALG2, ALG3, ALKBH3, AMFR, AMIGO2, AMOT, ANAPC5, ANGEL2, ANGPTL2, ANGPTL4, ANK3, ANKH, ANKRD36, ANO3, ANP32A, ANXA1, ANXA11, ANXA2, ANXA5, AOPEP, AP1S3, AP2A1, AP2B1, APAF1, APBB2, APC, APEX1, API5, APLP2, APOBEC3B, APOD, APOL2, APPBP2, APPL2, APRT, AR, ARAF, ARAP1, ARC, ARF3, ARF6, ARFGEF2, ARFIP2, ARHGAP15, ARHGAP23, ARHGDIB, ARHGEF11, ARHGEF2, ARHGEF3, ARID1A, ARID5B, ARIH1, ARL8B, ARMCX2, ARNT, ARPC1A, ARPC1B, ARPC2, ARPP19, ARRB1, ARRDC1, ARSD, ARSG, ASAP3, ASB2, ASF1A, ASH2L, ASNS, ASPA, ASPH, ASRGL1, ASS1, ASXL1, ATAD2, ATF3, ATF6, ATIC, ATM, ATOX1, ATP2A1, ATP2A2, ATP2B1, ATP2B4, ATP5F1C, ATP5F1E, ATP5IF1, ATP5MC1, ATP5MC3, ATP5PB, ATP5PD, ATP5PO, ATP6V0A1, ATP6V1A, ATP6V1E1, ATP6V1F, ATP7A, ATP8A1, ATP8B1, ATR, ATXN10, AURKAIP1, AURKB, B3GALNT2, B4GALT1, B4GALT5, B4GALT6, BAALC, BACE2, BAD, BAG6, BAHCC1, BAK1, BAMBI, BAP1, BARD1, BAX, BAZ2B, BBOX1, BBS4, BCAR3, BCKDHA, BCL10, BCL2, BCL2L2, BCL6, BCR, BDH1, BECN1, BEND5, BET1, BFAR, BICC1, BIRC3, BIRC5, BLVRA, BMI1, BNIP3, BNIP3L, BOK, BORCS8, BPNT2, BRCA2, BRPF3, BST1, BST2, BTG1, BTG2, BTN2A2, BUB1B, BUB3, BYSL, C12orf57, C1R, C1orf21, C1orf54, C6orf62, C6orf89, C8orf82, CA12, CA2, CACNB1, CACNB2, CACNB3, CACNB4, CADPS2, CALCOCO2, CALD1, CALM1, CALM2, CALM3, CALML4, CALR, CAMSAP1, CAP2, CAPG, CAPZA2, CASP2, CASP3, CASP4, CASP8, CASP9, CAVIN1, CBL, CBR1, CBR4, CBS, CBX4, CBX6, CCDC12, CCDC34, CCDC86, CCN1, CCNA2, CCNB1, CCNC, CCND1, CCND3, CCNE1, CCNF, CCNL2, CCNT2, CCT3, CCT4, CD207, CD276, CD2BP2, CD302, CD36, CD46, CD55, CD58, CD68, CD74, CDC20, CDC25A, CDC25C, CDC27, CDC37, CDC42BPA, CDC42EP2, CDC42EP4, CDC42SE2, CDC45, CDC6, CDCA5, CDCA7, CDH1, CDH3, CDK1, CDK12, CDK16, CDK2, CDK2AP1, CDK5R1, CDKL5, CDKN1A, CDKN1B, CDKN1C, CDKN2AIP, CDKN3, CDS2, CDT1, CEBPB, CEBPD, CEBPG, CELF2, CEMIP2, CENPA, CENPF, CEP192, CEP72, CERS6, CFL1, CHAC1, CHAD, CHAF1B, CHD8, CHEK1, CHERP, CHMP1A, CHN2, CHRM1, CHRNB1, CHST11, CHST3, CHSY1, CIAO1, CIMAP3, CIRBP, CIRSR, CISD3, CISH, CIT, CKLF, CKS2, CLASP1, CLCN4, CLDN12, CLDN15, CLEC2D, CLGN, CLIC4, CLINT1, CLIP1, CLN5, CLPTM1, CLPX, CLSPN, CMTM3, CNIH2, CNN3, CNNM2, CNTLN, COCH, COG2, COL16A1, COL18A1, COL19A1, COL25A1, COL3A1, COL4A5, COL5A2, COL6A1, COL9A3, COMMD7, COMT, COP1, COPA, COPZ2, COX15, COX7B, CPAP, CPD, CPM, CPNE3, CPSF1, CRABP2, CREB1, CREB3L4, CREBBP, CREBRF, CREM, CRIP1, CRKL, CRLF3, CRTAP, CS, CSF1, CSGALNACT1, CSNK1A1, CSNK1D, CSNK2A1, CSNK2B, CSRNP1, CSRP1, CSTB, CTCF, CTDSPL, CTNNB1, CTNND1, CTSB, CTSC, CTSD, CTSH, CTTN, CUEDC1, CUX1, CX3CL1, CXXC5, CYB5A, CYBB, CYCS, CYLD, CYP1B1, CYP26B1, CYTH3, DAB2IP, DAG1, DAP3, DARS2, DAXX, DBF4, DBN1, DBNDD2, DBP, DCBLD1, DCLK2, DCP2, DCT, DCTN2, DCTN3, DCTN6, DCXR, DDAH2, DDB2, DDX17, DDX19A, DDX39A, DDX39B, DDX54, DECR2, DEGS1, DEK, DENND1B, DENND2B, DENND5A, DERL1, DERL2, DESI2, DFFA, DFFB, DGCR6, DGKB, DGKG, DHPS, DHRS1, DHRS2, DHX15, DHX29, DHX33, DHX57, DIABLO, DIPK1A, DIS3, DKC1, DLD, DLGAP5, DLST, DLX1, DMRT2, DMTF1, DNA2, DNAJA4, DNAJB11, DNAJC12, DNAJC15, DNAJC3, DNAJC30, DNAL1, DNASE1, DNASE1L1, DNM1, DOCK4, DOCK5, DOCK7, DOCK8, DOHH, DOLK, DPM3, DPY19L1, DRAP1, DSG2, DTD1, DTNA, DUSP1, DUSP10, DUSP12, DUSP23, DUSP5, DUSP7, DUT, DYNC1I1, DYRK2, DYRK3, E2F2, E2F3, EBAG9, ECE2, ECHS1, ECI1, ECI2, ECM1, ECSIT, ECT2, EDA, EDEM1, EDF1, EEF1D, EEF1G, EEIG1, EFHD2, EFNB1, EFNB2, EFS, EGLN2, EHBP1, EID1, EIF1AX, EIF1B, EIF2AK1, EIF2AK2, EIF2AK3, EIF2AK4, EIF2S1, EIF2S3, EIF3C, EIF3D, EIF3L, EIF4A2, EIF4E, EIF4EBP1, EIF4G2, EIF4H, ELAVL4, ELF1, ELK1, ELL3, ELOVL4, ELOVL6, ELOVL7, EMC8, EMP1, EMP3, ENDOD1, ENG, ENPP1, ENPP2, ENTPD6, EOGT, EP400, EPB41L1, EPDR1, EPHA2, EPHA3, EPHX2, EPM2AIP1, ERBB3, ERBIN, ERCC4, ERCC5, ERCC6, ERCC6L, ERCC8, ERGIC2, ERLIN2, ERMAP, ESPL1, ESPN, ESRRA, ETFA, ETFDH, ETNK2, ETS1, ETS2, EVI2A, EVI5, EVL, EXOC4, EXOSC2, EXOSC3, EXOSC7, EXT1, EZH2, F11R, F3, F5, FAAH, FABP5, FADD, FADS1, FADS2, FADS3, FAM110A, FAM234A, FAM3A, FANCB, FANCG, FANCI, FARP1, FARSA, FASTK, FAT1, FBH1, FBN1, FBRSL1, FBXO11, FBXO5, FBXW7, FBXW8, FCGR2A, FCHO2, FDFT1, FDXR, FEN1, FER, FGD6, FGF11, FGF12, FGF7, FGL2, FHL1, FHL2, FIBIN, FKBP1A, FKBP4, FKBP5, FLNA, FLNB, FLOT2, FMO5, FN1, FNBP4, FNDC3B, FNTA, FOCAD, FOS, FOXC1, FOXN3, FOXO1, FOXO3, FRY, FRYL, FTH1, FTSJ1, FTSJ3, FUBP3, FURIN, FUT4, FUT8, FYB1, FYN, FYRD1, FZD2, FZD3, FZD4, FZD7, FZR1, G3BP1, G3BP2, G6PC3, GAB1, GABARAP, GABBR1, GABPA, GABRA5, GAD1, GADD45B, GALK2, GALNT3, GALNT5, GALNT6, GAPDH, GART, GATM, GBP1, GBP2, GCA, GCLC, GCLM, GCNT1, GDF10, GGA2, GGA3, GGCT, GINS1, GINS2, GIT1, GJB1, GJB2, GLG1, GLIS3, GLRB, GLRX, GLT8D1, GLUL, GMDS, GMFB, GMPR, GNA13, GNAI1, GNAI2, GNAI3, GNAO1, GNB1, GNG10, GNL3L, GNPDA1, GNRH1, GOLM1, GOSR2, GOT2, GPATCH2, GPC3, GPD1L, GPD2, GPNMB, GPR137, GPR137B, GPR153, GPR156, GPR173, GPRASP1, GPRC5B, GPSM2, GPX3, GPX7, GRB10, GRB2, GRK2, GRN, GSK3B, GSPT1, GSTA1, GSTZ1, GTF2B, GTF2H3, GTF2H4, GTF3C4, GTF3C5, GTPBP4, GUCY1B1, H1-0, H2AC4, H2AC6, H2AC7, H2AX, H2BC21, H2BC3, H2BC5, H3C6, H4C4, H4C8, HACD3, HADHB, HAPLN1, HAS2, HAS3, HAT1, HAUS2, HBEGF, HBG2, HCLS1, HDAC10, HDAC11, HDAC2, HDAC6, HDGF, HDLBP, HEBP1, HEG1, HELLS, HERC1, HERC2, HERC5, HEXA, HEXIM1, HEXIM2, HEY1, HEYL, HGSNAT, HIF1AN, HK1, HLA-A, HLA-C, HLA-DMA, HLA-DMB, HLA-DPA1, HLA-F, HLF, HMG20B, HMGA1, HMGB1, HMGB2, HMGB3, HMGCS1, HMGN4, HMGXB3, HMMR, HNRNPA1, HNRNPAB, HNRNPC, HNRNPK, HNRNPR, HOXA11, HOXD9, HRAS, HS2ST1, HS6ST2, HSD17B4, HSD17B8, HSF2BP, HSP90AA1, HSPA1B, HSPA9, HSPE1, HTRA1, HUWE1, HYCC1, ICAM1, ID1, ID2, ID3, ID4, IDH1, IDH3G, IDUA, IER5, IFI16, IFI27L2, IFI35, IFI44, IFI6, IFIT1, IFIT5, IFITM1, IFNGR2, IGF2BP3, IGF2R, IGFBP2, IGFBP5, IGSF3, IKBKE, IKBKG, IKZF5, IL10RB, IL11RA, IL13RA1, IL17RA, IL1RAP, IL27RA, IL4R, IL6R, IL6ST, IL7R, IMPA1, INAVA, INO80E, INPP4B, INPP5K, INTU, IP6K1, IPO7, IQGAP1, IRAK1, IRAK2, IRAK4, IRF7, IRF9, IRS1, ISG15, ISOC1, ITGA1, ITGA2, ITGA5, ITGA6, ITGAE, ITGB1, ITGB3, ITGB3BP, ITGB5, ITPK1, ITPR2, JADE1, JAG1, JAK1, JAM3, JDP2, JMJD7, JMJD8, JUN, JUNB, JUP, KARS1, KAT5, KATNB1, KCNB2, KCNH2, KCNIP1, KCNJ10, KCNK1, KCNK5, KCNMB4, KCNN4, KCTD14, KDELR1, KDM4C, KDM5B, KDSR, KEL, KHK, KHSRP, KIAA1217, KIF11, KIF18B, KIF1B, KIF20A, KIF23, KIF4A, KIT, KITLG, KLC1, KLF10, KLF4, KLF5, KLF6, KLF7, KLF9, KLHL23, KLHL24, KMT5A, KNSTRN, KPNA1, KPNA2, KRAS, KRT18, LAGE3, LAMA2, LAMA3, LAMA4, LAMB1, LAMC1, LAMP1, LAPTM4B, LARP1, LARP4B, LASP1, LATS1, LCLAT1, LCMT1, LDHA, LDHB, LDLR, LGALS8, LGI2, LHX6, LIF, LIFR, LIN7A, LITAF, LLPH, LMNB1, LMO1, LMO4, LMTK2, LNPEP, LONP1, LOX, LPAR4, LPCAT1, LPIN1, LPXN, LRP1, LRP10, LRP8, LRPPRC, LRRN3, LSM1, LSM4, LTBP3, LY6E, LY96, LYAR, LYRM4, MACF1, MACROH2A1, MAD2L1, MAL, MAN1C1, MAN2A1, MAN2A2, MANF, MAOA, MAP1S, MAP2K1, MAP2K2, MAP2K5, MAP2K7, MAP3K1, MAP3K2, MAP3K20, MAP4, MAP4K2, MAP4K3, MAP4K4, MAP4K5, MAP7D2, MAPK1, MAPK10, MAPK12, MAPK14, MAPK3, MAPK8, MAPK9, MAPKAP1, MAPRE2, MAPRE3, MAPT, MARK2, MARVELD1, MAT2A, MAT2B, MATN2, MBD4, MBNL2, MBOAT2, MBTPS2, MCC, MCL1, MCM2, MCM5, MCPH1, MCTP1, MDFI, MDH1, MDM2, MED1, MED13L, MED14, MED16, MED17, MED31, MEF2C, MEGF6, MEIS1, MESD, MESP1, MET, METTL13, MFF, MFGE8, MFN2, MGAT1, MGAT2, MGST1, MIA2, MICA, MICAL2, MICALL2, MID1, MIF, MINDY1, MIS18BP1, MLEC, MLF1, MLLT11, MLLT3, MLST8, MLX, MMD, MMP11, MMP17, MNAT1, MORF4L2, MPDU1, MPI, MRE11, MRFAP1L1, MRPL38, MRPL52, MRPL53, MRPS12, MRPS25, MRPS7, MRTO4, MSANTD2, MSH2, MSMO1, MSRB3, MSX1, MT1A, MT1E, MT1G, MT2A, MTCH1, MTDH, MTERF1, MTFMT, MTHFD1, MTIF2, MTIF3, MTMR1, MTMR14, MTMR4, MTOR, MTX2, MX1, MXD1, MYBL1, MYBL2, MYC, MYCL, MYEF2, MYG1, MYL5, MYL6, MYL6B, MYLK, MYLK4, MYO10, MYO16, MYO1C, MYO9B, MYORG, N4BP2L1, N4BP2L2, NAA38, NAE1, NAMPT, NAPRT, NASP, NAT1, NBEA, NBEAL2, NBN, NCDN, NCK2, NCKAP1, NCOA2, NCOR1, NCS1, NCSTN, NDC80, NDE1, NDRG4, NDST2, NDUFA13, NDUFAB1, NDUFB2, NDUFV1, NECTIN1, NECTIN3, NEDD4, NEDD8, NEK2, NEK6, NELFA, NELFB, NENF, NF2, NFATC1, NFATC3, NFKB1, NFKB2, NFKBIA, NFKBIB, NFKBIL1, NFYA, NFYC, NID2, NINJ2, NIPSNAP1, NKIRAS1, NKRF, NKX2-3, NKX3-1, NLGN2, NLK, NLN, NLRX1, NME1, NME2, NME3, NMT1, NOAZFP, NONO, NOP2, NOP58, NOTCH1, NOTCH3, NOTCH4, NPC1, NPL, NPM1, NPNT, NPR3, NPRL2, NQO1, NR0B1, NR2F2, NR3C1, NR4A1, NR4A2, NRAS, NRF1, NRG4, NRP1, NRP2, NSD1, NSL1, NT5DC2, NUAK1, NUCB1, NUCKS1, NUCLEOLIN, NUDCD2, NUDT5, NUF2, NUMA1, NUP107, NUP133, NUP210, NUP35, NUP50, NUP54, NUP58, NUP62, NUPR1, NUSAP1, NUTF2, NVL, NXPE3, OAT, OCLN, OCRL, ODC1, OGA, OGDHL, OGFR, OGFRL1, OPA1, OPHN1, OPTN, OR3A1, ORC6, OTUB1, OXSR1, P2RY1, P3H3, P4HA2, PABPC4, PAIP1, PAK1, PAK4, PAK5, PAM, PANX1, PARD6B, PARD6G, PAX6, PAX8, PBDC1, PBK, PCCA, PCCB, PCDH9, PCDHGC4, PCGF3, PCK2, PCNA, PCNP, PCOLCE, PDCD5, PDCD6, PDE3B, PDE4C, PDE4DIP, PDE7A, PDGFC, PDGFRA, PDHA1, PDIA6, PDLIM3, PDP1, PDPK1, PDXK, PEA15, PEBP1, PELI1, PELI3, PEMT, PER2, PERP, PEX16, PEX2, PEX26, PEX5, PEX5L, PFKL, PFKM, PGAP2, PGK1, PGM1, PGS1, PHACTR4, PHB1, PHIP, PHKA1, PHTF2, PHYH, PHYKPL, PI4KB, PIGH, PIGO, PIGT, PIK3C3, PIK3CA, PIK3R2, PIM2, PIP4K2A, PIP4K2C, PITPNB, PKD2, PKDCC, PKIA, PKP2, PLA2G12A, PLA2G4A, PLA2G4B, PLAT, PLCB1, PLCB4, PLCG1, PLD1, PLD2, PLEC, PLEKHA2, PLEKHA3, PLEKHA5, PLEKHG2, PLIN2, PLOD1, PLOD2, PLP1, PLP2, PLPP3, PLXNB3, PMAIP1, PMEL, PML, PMM1, PMP22, PNISR, PNMA1, PNN, PNPT1, PNRC1, POLD1, POLD4, POLE, POLE3, POLH, POLR2B, POLR2C, POLR2H, POLR2I, POLR2J, POM121, POR, POSTN, POU4F1, PPA1, PPARA, PPARGC1A, PPARGC1B, PPIA, PPIB, PPM1D, PPP1CC, PPP1R12A, PPP1R14A, PPP1R15A, PPP1R2, PPP2CA, PPP2CB, PPP2R2B, PPP2R3A, PPP2R5A, PPP3CA, PPP3CB, PPP4R1, PPP4R3B, PPP5C, PPP6R1, PPT1, PRAG1, PRDX2, PRDX3, PRIM1, PRKAB2, PRKAG1, PRKAR2A, PRKAR2B, PRKCA, PRKCD, PRKCE, PRKCI, PRKCZ, PRKDC, PROS1, PRPS1, PRPS2, PRR11, PRSS23, PRUNE1, PSEN1, PSEN2, PSENEN, PSMA2, PSMB2, PSMB3, PSMB5, PSMB6, PSMB8, PSMB9, PSMC1, PSMC2, PSMC4, PSMC5, PSMC6, PSMD1, PSMD2, PSMD4, PSMD5, PSME2, PSPC1, PTCH1, PTGDS, PTGR1, PTK2, PTK2B, PTMA, PTN, PTP4A2, PTPN1, PTPN11, PTPN13, PTPN18, PTPN3, PTPRCAP, PTPRD, PTPRE, PTPRF, PTPRJ, PTPRM, PTTG1, PUM2, PURA, PURB, PWP1, PXK, PYCR1, QDPR, QPRT, RAB11A, RAB11FIP4, RAB11FIP5, RAB13, RAB1A, RAB24, RAB27A, RAB29, RAB2B, RAB30, RAB31, RAB4A, RAB5IF, RAB6A, RAB6C, RAB7A, RAB9A, RABEP2, RABEPK, RABGAP1, RABGGTB, RAC1, RACGAP1, RAD1, RAD23B, RAD51, RAD51AP1, RAD51B, RAD9A, RALA, RALBP1, RAMP1, RAN, RANBP1, RANGAP1, RAP1A, RAP1B, RAPGEF4, RAPGEFL1, RARS1, RASA1, RASD1, RASGEF1B, RASL11B, RASSF2, RASSF5, RASSF7, RAVER2, RB1, RBBP4, RBL1, RBL2, RBM5, RBMX, RBP1, RBPJ, RCAN2, RCC1, RCHY1, RCN1, RECQL4, REL, RELA, REPIN1, REPS2, RERG, REV1, RFC1, RFC2, RFC3, RFC4, RFC5, RFX3, RGL1, RGS16, RGS2, RGS5, RHOA, RHOB, RHOBTB3, RHOC, RHOG, RHOQ, RHOT2, RIMKLB, RIPK1, RIPK2, RIT1, RNASE1, RNF103, RNF126, RNF149, RNF166, RNF220, RNF43, RNF7, ROBO2, ROCK1, ROCK2, RPA3, RPGRIP1L, RPL13, RPL15, RPL23A, RPL26, RPL27, RPL29, RPL35, RPL35A, RPL7, RPL7A, RPL8, RPN2, RPP21, RPS10, RPS13, RPS14, RPS15A, RPS24, RPS6KA1, RPS6KA4, RPS6KB1, RPS6KB2, RPS7, RRAGD, RRM2, RRP1B, RRS1, RTN2, RTP4, RUNDC1, RUVBL1, RXRG, RYBP, S100A10, S100A13, S100A6, S100B, S100PBP, SAFB, SAMD4A, SAMHD1, SAP18, SAP30, SAP30BP, SAR1A, SARAF, SARS2, SASH1, SAT1, SAT2, SBDS, SC5D, SCAF4, SCAMP1, SCAPER, SCG5, SCHIP1, SCRIB, SCRN1, SDC2, SDC3, SDHB, SDHC, SEC22B, SEC23IP, SEC31A, SELENOM, SELENOS, SELENOW, SEMA3B, SEMA3C, SEMA3E, SEMA4B, SEMA4D, SEMA4F, SEPHS1, SERINC5, SERP1, SERPINB6, SERPINB8, SERPINE2, SERPINF1, SERPINH1, SERPINI1, SESN1, SET, SF3B2, SGCD, SGCE, SGK1, SH2B1, SH3BGRL, SH3BP2, SH3GLB1, SH3KBP1, SH3YL1, SHANK3, SHC3, SHMT1, SHMT2, SHOX2, SHTN1, SIAH1, SIAH2, SIGMAR1, SIK1, SIL1, SINHCAF, SIPA1, SIRAL2, SKIL, SKP1, SLC12A2, SLC12A6, SLC16A1, SLC16A2, SLC1A4, SLC1A5, SLC20A1, SLC20A2, SLC22A4, SLC22A5, SLC23A2, SLC25A30, SLC25A39, SLC25A4, SLC27A2, SLC27A3, SLC2A1, SLC2A4, SLC30A5, SLC31A2, SLC33A1, SLC35A3, SLC35B1, SLC35F2, SLC38A1, SLC38A2, SLC43A3, SLC46A3, SLC49A4, SLC4A11, SLC4A2, SLC5A3, SLC6A6, SLC7A11, SLC7A2, SLC7A5, SLC7A6, SLC8A3, SLIT1, SLIT2, SLMAP, SMAD2, SMAD3, SMARCAD1, SMARCC1, SMARCC2, SMARCD3, SMARCE1, SMC1A, SMC2, SMG5, SMOC2, SMPDL3B, SNAI1, SNAPC5, SNAPIN, SND1, SNRNP200, SNRPA1, SNRPC, SNRPD3, SNRPE, SNRPF, SNRPG, SNX10, SNX17, SNX3, SOCS2, SOCS3, SOCS6, SOD1, SOD2, SORBS2, SORD, SORL1, SORT1, SOS1, SOX12, SOX21, SOX4, SOX8, SP110, SPATA17, SPATA2L, SPCS1, SPHK1, SPHK2, SPIN1, SPIN3, SPOCK1, SPP1, SPPL2B, SPRED1, SPRY1, SPTBN1, SPTLC1, SQOR, SQSTM1, SREBF1, SRGAP3, SRGN, SRPK1, SRPRB, SRRM1, SRSF1, SRSF2, SRSF3, SRSF4, SRSF5, SRSF6, SRSF9, SSB, SSH1, SSR1, SSR2, SSRP1, ST18, ST3GAL4, ST3GAL5, STARD4, STAT1, STAT2, STAT3, STAT5B, STAT6, STBD1, STC1, STC2, STK11, STK17B, STK3, STK38L, STK4, STMN1, STOM, STOX2, STRBP, STX10, STX18, STX2, STX4, STX7, SUB1, SUN1, SUPT16H, SUPT3H, SUPT7L, SURF1, SURF6, SUSD6, SV2A, SVIL, SWAP70, SYNCRIP, SYP, TAB1, TAB2, TACC1, TACC3, TADA3, TAF11, TAF1C, TAF4, TAGLN2, TAP1, TARS2, TASP1, TATDN1, TAX1BP1, TBC1D1, TBC1D8B, TBC1D9, TBCA, TBL1XR1, TCAF1, TCEA1, TCERG1, TCF19, TCF25, TCOF1, TDP2, TEAD3, TEAD4, TERF2, TERT, TFAP2E, TFDP1, TGFA, TGFB1I1, TGFBR1, TGIF1, TGS1, THBS1, THBS3, THRAP3, THY1, TIAL1, TIMELESS, TIMM23, TIMP1, TIMP3, TIPARP, TJP1, TKT, TLE4, TLE5, TLNRD1, TM4SF1, TM7SF2, TMBIM6, TMCC3, TMCO6, TMED10, TMEFF1, TMEM100, TMEM141, TMEM176B, TMEM187, TMEM248, TMEM47, TMEM86A, TMOD1, TMOD3, TMSB15B, TMX2, TNFAIP3, TNFAIP8, TNFRSF21, TNIK, TNIP2, TNPO3, TNRC6A, TNRC6C, TNS1, TOB2, TOM1L1, TOMM34, TOMM40, TONSL, TOP1, TOP2A, TOPBP1, TP53, TP53BP1, TP53I3, TP53INP1, TP53RK, TPD52L1, TPM4, TPMT, TPRG1L, TPT1, TPX2, TRA2A, TRADD, TRAF5, TRAF6, TRAF7, TRAK2, TREX1, TRIM14, TRIM22, TRIM27, TRIM32, TRIM33, TRIM45, TRIO, TRIP10, TRMT5, TRNP1, TRPC4AP, TRPM2, TRPS1, TRRAP, TRUB1, TSC2, TSC22D2, TSC22D3, TSG101, TSHZ1, TSKU, TSPAN17, TSPAN7, TSPYL2, TSR1, TUBA1B, TUBA1C, TUBB, TUBB3, TUBD1, TUBGCP2, TUFT1, TXNDC5, TXNIP, TXNRD2, TXNRD3, TYMS, TYSND1, UBA1, UBA52, UBAC1, UBAC2, UBAP2, UBB, UBE2B, UBE2D3, UBE2H, UBE2L6, UBE2N, UBE2QL1, UBE3A, UBE3C, UBFD1, UBL4A, UBTD2, UBTF, UBXN6, UCHL1, UCHL3, UCHL5, UFSP2, UGCG, UGDH, UGGT2, UGT8, UNC119, UNC119B, UNC13B, UNG, UPK3BL1, UQCR11, UQCRC2, USB1, USE1, USF2, USP11, USP14, USP18, USP9X, UXT, VAMP8, VCAN, VDR, VEGFA, VEZT, VIPAS39, VLDLR, VPS26C, VPS39, VWF, WASF2, WASL, WDHD1, WDR1, WDR19, WDR26, WDR73, WDR82, WEE1, WFDC2, WIPF1, WRN, WWTR1, XBP1, XPNPEP1, XPO1, XPO6, XPO7, XRCC1, XRCC5, XRCC6, XRN2, YBX1, YBX3, YWHAB, YWHAG, YWHAH, ZBTB12, ZBTB18, ZBTB43, ZBTB45, ZC3H11A, ZC3H13, ZCCHC18, ZDHHC11, ZER1, ZFC3H1, ZFP28, ZFP3, ZFP36, ZFP36L2, ZFTA, ZFYVE9, ZHX2, ZHX3, ZIK1, ZMIZ1, ZNF112, ZNF117, ZNF136, ZNF146, ZNF211, ZNF273, ZNF395, ZNF438, ZNF506, ZNF532, ZNF536, ZNF593, ZNF609, ZNF623, ZNF704, ZNF706, ZNF76, ZNF79, ZNF879, ZNHIT3, ZWINT, ZYX
